Paper: PMC5817239
Source: Rummagene, which extracts columns of genes from supplementary tables. Genes are given as human symbols even where the study used another organism, and not in the table's order.

Column: PATH-244-242.nxml--Unnamed_0
Caption: were profiled using antibody arrays to determine the major RTKs activated (supplementary material, Figure S**1**)  RTK phosphorylation in TGCT cell lines using phospho arraysAntibodyIGF1RINSRTYRO3EPHB2EGFRPDGFRBROR1MSPRROR2MERTKTEKFGFR2VEGFR2ERBB4FGFR3RETNTRK2EPHA1ERBB3TIE1VEGFR3EPHA2EPHA4EPHA7PDGFRAFLT3CSF1REPHB6ERBB2NTRK1AXLVEGFR1EPHB1EPHB4FGFR1NTRK3MUSKFGFR4KITEPHA3METEPHA6
Genes (41): AXL CSF1R EGFR EPHA1 EPHA2 EPHA3 EPHA4 EPHA6 EPHA7 EPHB1 EPHB2 EPHB4 EPHB6 ERBB2 ERBB3 ERBB4 FGFR1 FGFR2 FGFR3 FGFR4 FLT1 FLT3 FLT4 IGF1R INSR KDR KIT MERTK MET MUSK NTRK1 NTRK2 NTRK3 PDGFRA PDGFRB RET ROR1 ROR2 TEK TIE1 TYRO3

Column: PATH-244-242-s006.docx-0-Sample
Caption: 34, 35. Samples were collected from TGCT patients (summarized in the supplementary material, Table **S1**)  Table S1. Histological subtypes of primary TGCT samples  Click here for additional data file
Genes (13): BRAF KRAS LZTR1 MAPK1 MRAS NRAS PTPN11 RAF1 RIT1 RRAS2 SOS1 SOS2 SPRED2
